Source: Rummagene, which extracts columns of genes from supplementary tables. Genes are given as human symbols even where the study used another organism, and not in the table's order.

Genes (43): ABCA6 CDC14B COQ5 DENR DYNLRB1 E2F1 ENOPH1 ESPL1 ESRP1 FAT4 FKBP4 G6PC3 GATC H2AZ1 H6PD HGF HSP90AB1 IFFO1 MRM2 NECAB3 NFS1 ORMDL2 PGAM5 PIGU PRR15L PSMC3IP PTGES3 RACGAP1 RBMS3 RCBTB2 RFC5 RGL1 SLC25A39 SRSF9 TIMELESS TIMM17B TMEM106C TUBG1 UQCC6 UTRN VPS25 VPS33A ZFP36L2
Column: mmc2.xlsx-Sheet1-Unnamed_2
Caption: was the most informative feature, as averaged across 9 of the 10 classifiers (see **Table S5**)  Table S5 LumAB gene ranking: Ranking of algorithms of genes from PC1 for luminal A versus luminal B comparison

Paper: PMC8212142
